Gene lists read by software from the paper's tables and supplementary files (Rummagene). Names were converted to human gene symbols, whatever the organism studied; row order is not kept.

Genes (5): SP5, SP1, SP4, SP3, SP2
Column: 41598_2021_Article_4056.nxml--Subpopulation
Caption: There were noticeable differences in genetic diversity between the five DAPC subpopulations (Table **2**)  Measures of diversity for 90 Papaver accessions from five subpopulations calculated from 49,166 single nucleotide polymorphism lociSP1SP2SP3SP4SP5

Paper: PMC8741915
